Paper: PMC10886680
Source: Rummagene, which extracts columns of genes from supplementary tables. Genes are given as human symbols even where the study used another organism, and not in the table's order.

Column: biomedicines-12-00333.nxml-Table_1-Gene
Genes (6): ASAH2 AZU1 ORM1 PLBD1 S100A9 HBB
